Paper: PMC4484807 (part 3 of 3)
Source: Rummagene, which extracts columns of genes from supplementary tables. Genes are given as human symbols even where the study used another organism, and not in the table's order.

Column: pone.0131459.s013.xls-Sheet0-2000-2014_QIAGEN_All_rights_reserved
Caption: However, differences were found among the most significant of the upstream regulators (S12 and **S13**)  Upstream regulators identified by Ingenuity Pathway Analysis for genes found to be differentially expressed between P. multocida and controls.Activation status refers to the Control group.(XLS)  Click here for additional data file
Genes (1352): KLF2, ESR1, VEGFA, ALOX5, MGP, TNFRSF1B, HTT, SLC13A1, FKBP8, H2AX, MMP2, GCG, GATA6, KITLG, FOXM1, FOXF1, KMT2D, INSIG2, DPAGT1, CIP2A, ELF4, DMP1, SMAD4, FH, VHL, IKBKB, PARP2, IFNE, NFKB2, NAPB, A2M, XDH, PPP1R1B, ZBTB20, CMKLR1, IFNG, ZNF91, TRPC4AP, LOX, BANF1, TAT, PLAG1, HTRA2, IL17C, NSD2, PRKCB, KREMEN2, WAC, TAF4, RIPK2, PIK3R2, MMP9, AKT2, ELF3, IL6, MAP2K3, RFX1, L1CAM, PDPK1, TREM1, NR0B2, IL22, ZNF184, SP1, GPR39, TNFSF11, MYOF, TPD52, CBL, STK4, HMOX2, SMPX, TET2, MED13, PTPRJ, IL11, NDST1, EIF4G2, ITGAV, PLP2, FEZF1, FGF2, RNF139, CCL2, GATA4, BDNF, MYC, NGF, HEPH, PTX3, BSCL2, GATA1, SPRED1, NEDD4, IRF1, FOXO3, SPOCK1, IFNA7, SQSTM1, FOXA2, SLC30A9, COL18A1, PARVA, NPC2, HOXC8, ACTA2, ARID5B, RCE1, FBN1, EP300, HMGA1, IGF2BP1, TRIM8, FAF1, CAV1, TLR4, TWIST2, ATP2B2, AKIRIN2, NCOA1, CDC42BPB, RGS2, ITK, STAT1, DNASE2, ADRB3, TBXT, BID, LBP, COL14A1, ITGB3, PLAT, EZH2, BMP2, ROR2, TSC22D3, INHBB, PRDM16, RNF40, HOXA9, HEXIM1, NOTCH1, SPARC, BGN, FZD9, LOXL1, EPO, FBXW7, PODXL, ITGA1, ZNF254, ATP7B, MAFG, SIRT1, USP18, INPP5K, ELOVL5, GAB2, PPP1R14B, DNAJA1, TJP1, MAPK12, FBXL20, DOK3, KCNK2, CREM, MYBBP1A, ATP8A2, ATF5, ABHD5, SOX9, TAB1, CYFIP2, STK40, CCR1, GATA2, GFI1, PGR, DAG1, HDAC6, IL12A, PPARD, FGF16, CALCA, IGFBP4, MAP3K3, RUNX1T1, TFAP2A, BRCA1, ORMDL3, APBA2, HOXC6, BRD2, ERCC4, POR, ZBTB7B, SMURF2, NPPB, IHH, SFRP2, TIMP3, RELA, ENG, RAD9A, TNFAIP6, APAF1, ITGA5, FOXC2, KRT3, MED28, LTB4R, NFATC3, CYP2J2, RGCC, RUNX1, INSR, PON1, DEF6, HBEGF, RAF1, ACSS1, HLX, FGFR1, NAMPT, BAK1, CEACAM1, CTBP2, PTH, PTH1R, SRF, PPP3CA, TFEC, MLX, PCDH11Y, MAP3K1, TXNDC5, PBX1, ARHGDIG, PLN, AMER1, RETNLB, CREB3, CTNNB1, ADAMTS1, ATF1, YY1, CD70, SLC2A4, DVL1, ARHGAP21, NME1, PIK3CG, RNASEH2B, CR1L, GIP, CISD1, PAK1, FGF21, RLIM, NFATC2, ITGA4, DVL2, CEBPE, RGN, NQO2, PRKCQ, PTGS2, PPM1L, RXRB, ARNT, HDAC1, CHEK2, CLN3, THY1, STAT2, LAMC1, IRF7, RND3, NCOA2, CRTC2, KCNIP1, SHC1, RNF7, ZBTB17, PIM1, ACKR3, ADORA1, UBE2L6, IRF2, IP6K2, ADAM17, CXXC5, ZNF148, STIM2, STAT5A, GABPB1, IL1B, NR1H2, ALDH1A2, NKX2-3, IL27, MAPK11, SGMS2, IFNLR1, KCNIP4, CD151, AKR1B1, NR1I3, SMARCA4, NR2F2, NF1, NOG, ZNF384, IKBKE, NPFF, GSTK1, CLDN7, APP, THBS1, IRF8, HDAC3, TFAP2C, FOXO1, EZR, IL33, IFNA16, UPF1, ARID4B, GRHL2, ARFRP1, GPER1, EBF1, ILK, TLL1, GIT1, CLDN6, FANK1, LTBR, RER1, PAX5, FOSL1, APLN, CNTNAP1, SCGB3A2, CRKL, HSPG2, TMBIM6, AREG, MYOC, MCAM, PDLIM2, IGF2R, ANXA1, ERBB2, ICAM3, GGN, HIF1A, KLC1, ERBB3, VTN, NDST2, PNRC2, DIRAS3, MAPK8IP3, BMP7, FKBP4, REL, IFNB1, EGR2, CIITA, NOS2, BACE2, P2RX4, TSLP, ARF3, EBI3, SOD1, PRNP, CHD4, WT1, PIM3, TSC2, LIPE, MECP2, NRXN1, MOG, MTPN, SEPHS1, MAPT, SIK3, SULF1, ZNF708, GLIS2, DSP, GLI2, TNFRSF4, CXCR3, ADCYAP1, CALHM1, PRKCA, SEL1L, CCL5, ETS2, FOXA1, ADM, MKX, HRAS, SLC2A1, NCOA3, KRT17, TSPO, PROC, SREBF1, PLAUR, PPIF, ACTN4, IRS2, MED14, SRC, HNRNPA2B1, CBX7, RASSF8, ACVRL1, COL2A1, PIK3R1, ZNF528, IFNA8, LPIN1, LEP, RBM5, NKX3-1, TBP, NCOR2, JUP, ENPP2, GLIPR2, CASP3, EIF2AK2, RARRES2, KREMEN1, TGFB1, KLF9, TGM2, IRF3, ADAMTSL4, S100A14, SFTPD, NFATC4, RETN, ADRA1D, F2R, ATIC, NOS3, FBLN2, MAPK14, DDR1, DYSF, RPS6KB1, CSF2, CBFB, ETV1, SFRP1, ACLY, SH3KBP1, PAF1, AKT1, SERPINA3, TICAM1, HP, PLPP3, ADRA1A, FOXP3, TRIM28, RUNX2, KLF15, RPRD1A, IFNL2, SF1, KRIT1, RTN2, KEAP1, FGF3, CSF3R, IL4, BIRC5, CLDN1, ITGA2, CNTF, PLA2G6, PARP9, SOX3, CAMP, IFNA17, B4GALNT2, IL13RA2, IL11RA, PAX3, SCUBE3, RUVBL1, CAPNS1, JAG1, TIMP1, PRKG1, MAP3K7, PIK3CA, FOS, SERPINF1, CSF2RB, HAND1, TRAF3IP2, CYP51A1, VDR, HNRNPAB, SORCS1, DEPTOR, MAPK8, HTRA1, HSD11B1, KLF4, IKZF1, SCAP, BCL11A, KRAS, ABLIM2, FAM3B, WNT1, SCD, CCL3L1, TIAM1, CCDC80, KNG1, TFRC, GFUS, ZNF43, DOCK8, CTF1, APOA1, IL6R, S100A9, TGFB3, TNFSF14, PRR5, PLK2, ZMPSTE24, SOX1, CCND1, RLN2, ADRA1B, CCN5, ADORA2B, S100A8, SERPINH1, CTSS, GH1, TEAD4, EIF2AK3, NR1H4, SPP1, EHHADH, IDH2, THBS4, UBA7, TLR3, TCF4, CASP1, IFNGR1, MAPK8IP1, MRAP2, EDNRA, WWOX, MMP8, FKBP1A, ADCY3, APC, ERN1, OTX2, DNAH8, IL6ST, HTR2C, LAMA5, PPP2R5C, PDGFRA, ALOX15, KIT, PDGFRB, JUNB, RALBP1, IFNA21, SPI1, IL17RA, BAX, FABP4, DGCR8, VPS45, PPARGC1A, FABP5, ATP2A2, SH2B3, ESRRA, RPSA, DICER1, NRAS, HSPA5, SOX11, PDX1, AR, AEBP1, ZNF217, IL10, CDK5, HOXD3, JAK1, ITGB6, HOXD10, EFNA1, FZD4, LRPAP1, IL18, BAG1, LMNA, SMAD2, IL2RG, GABPA, LOXL2, SELENOS, JUN, IFNA6, GHR, NFIX, DSPP, SPON1, CAMKK2, LILRB1, BMPER, NFKBIA, GLIS1, SECISBP2, PRL, IGFBP3, EFNB1, TNF, GNA11, CCN2, NF2, IFI16, PPARG, SOCS3, ESR2, FGF13, ETV6, ZBTB16, PLSCR3, PAK3, LAMB2, SNAI2, MYB, PTPN11, ACVR1, AHRR, MC3R, ERG, PTPN1, COL9A1, EP400, PTHLH, BMP4, ACACB, CDKN1A, PSEN1, VIPAS39, GNG3, CFD, KDM4B, RYK, ATXN3, SAMSN1, CD24, OLR1, PRKAG3, PDGFC, HM13, PNPLA2, PTGER2, MITF, LRRC8C, TIMP4, RNF216, WNT5A, CTSB, GRN, NECAB3, TNFSF10, ITGB2, LPA, ELANE, TMBIM1, HEY1, ADRB1, ACOX1, PTGS1, CD177, SULF2, CEBPA, ZNF350, SIX5, CMA1, FMOD, CD40LG, NRP1, SOAT1, LGALS3BP, FBXO32, MEOX2, VANGL2, RTN1, HOXC9, LGALS3, SOX2, CAT, SPTLC2, CDH13, CARM1, MAD2L2, CLEC11A, HAS2, NR4A2, SIRT2, PKIA, ETV4, KDM2B, IL32, MEDAG, PRKAA1, RARB, STK25, ENTPD7, BCL6, RAB1B, RARG, FST, SHH, JUND, CGA, RPS6KB2, MAP2K6, PTK2, ELK1, NPC1, PPARA, MED1, GLI1, AGTR2, CSNK2A1, PTK2B, KDM5B, TP53, DNMT1, LEPR, TBX5, FBXL2, HAP1, IDE, IFRD1, HFE, IGHMBP2, SASH1, ZNF100, CDH1, LMNB1, CDH11, SFTPA1, BTNL2, RIGI, SOCS1, IL17A, FOXJ2, ARRDC3, SREBF2, CDKN2A, TNK1, HMGCR, NFYB, IL13, PDCL3, CHRM3, ZNF521, OGT, NPC1L1, TGFA, MTOR, ISG15, IFNA14, SEMA7A, ZNF431, HDAC2, IL17RB, CPE, MET, ANGPT1, IGF2, DDB1, MMP1, SMAD1, RIT1, HBB, LRP2, NEUROG3, NTRK1, BCL3, TP73, PTPRH, PLIN1, TMPRSS2, ABCB4, FRS2, STAT3, SDC2, THRA, HMOX1, CCN1, MRTFA, MDK, ZBTB7A, GNL3L, CD44, CHUK, RHO, MYOD1, SIN3A, TRNAU1AP, IL15, NOTCH3, FGF19, RGS9BP, NANOG, HGF, SMARCB1, RORA, CXCL8, HDLBP, PLAGL1, ECE2, S100A4, IL23A, CEBPB, PRKD1, MAVS, MS4A1, S100A12, YBX1, KDR, DGAT2, TERT, BRD8, NUMBL, CD59, FGFR2, NR1D2, PTGR2, MAP2K1, FOSL2, SOCS2, SLC5A8, ABL2, ATP7A, CCKBR, PFN1, OR10J5, ZNF85, CHI3L1, HRH3, TFDP2, PIAS1, SCX, MAPKAPK2, TGFBR1, RHOA, PNN, EN2, ANG, MTA3, GGT7, YWHAZ, KDM3A, CCL11, SNED1, BLVRA, IL12B, CDK9, SPHK1, CYP3A4, MKNK2, CCR2, GADD45B, ID1, DDR2, AHR, MYOCD, IL3, GPI, SNX17, IRAK4, BCAT2, INHBA, ADIPOQ, ADAM10, TP63, CAV2, BAHD1, TLR9, EGR1, MAPK7, MRTFB, INSIG1, CREB1, NCOR1, NREP, IL17D, ATF2, PARP1, ADA, HEYL, CEBPD, NFYC, MAPK9, PSEN2, ZDHHC7, TNFAIP3, CHGB, UCP3, LCN2, HOXA10, GAPDH, CBX1, ID2, SPRY1, CYP1B1, SYVN1, NR4A3, ADAMTS12, MAPK1, SMARCD3, FGFR4, RELB, SDHA, SP3, RBPJ, TRIM24, ST14, IPMK, DIO3, ZNF429, LIF, MEF2D, STAT4, PSMD4, CDK4, CREB3L1, ACKR2, NOTCH2, HSF1, ANGPT2, TGFB1I1, MMP14, IL1A, GNA15, ZDHHC21, PEX5L, FHL2, FECH, ADAMTS5, CSF1, TKT, MLST8, NFE2L2, SOD2, THRB, TNFSF13B, MSTN, NRG1, PPM1A, SFRP4, EPHA2, NR3C1, PRKCZ, IRF4, TFCP2, PIN1, TAF4B, GRIA3, HAND2, FN1, POU5F1, H2AZ1, IFNAR1, TAL1, CNR1, THRSP, ERFE, CUL4B, PPARGC1B, MYL11, RCOR2, LPXN, SMAD7, SCGB1A1, HES1, CDC73, MLYCD, PPBP, IFNA4, CDKN3, FABP2, FDFT1, TNFRSF1A, TGFB2, HS6ST2, HHEX, EGFR, ATF6, ZNF433, RARA, FGF1, SRPK1, ACACA, HMGN1, STK11, OGA, KLF1, LHCGR, CALR, LRP1, QPCT, CYSLTR1, CFTR, NFYA, TGFBR2, ZMIZ2, RPA1, NR3C2, CTR9, NFATC1, PRKCI, TXNIP, ATF4, AQP5, HNF1A, HIC1, FGF10, SERPINA12, PRKAA2, MARK3, XBP1, IGFBP2, GDF2, IFNA10, DVL3, ITGA11, RHOJ, POMC, CX3CL1, SMPD1, HINT1, SPDEF, SPRED2, NAPA, MAP3K4, NPR1, ABLIM1, ROCK2, ZNF665, MKNK1, SMAD3, IFIT1, TNFSF12, FDPS, NR1I2, INS, TGFBR3, MIF, PDGFB, POU2F1, S1PR2, JAK2, MAP3K8, PRKAR1A, GBP2, MBD2, HSD17B4, STAT6, LAMA2, DKK1, TNFRSF14, MIA, PLAU, NR4A1, SLC2A4RG, PRKCE, APOB, P2RY1, SOST, PRLR, VGLL3, MAT2A, DYNLT3, OSM, CACNA1C, HTR4, APOH, PLIN2, MAP3K14, CTBP1, ACO1, TPPP3, TWIST1, MAP2K4, ITM2C, EGR3, RXRA, JAM2, TLR2, GCGR, SLC29A1, PGK1, HSPBP1, LPL, CFL1, SUMO3, CCL18, DGAT1, RBP1, RET, IL21, MLXIPL, IGF1, DACH1, USF2, TSC1, IFNA5, COL6A1, ICAM1, PRMT5, H4C16, DOK1, HNF4A, PAK4, CRK, CSRP3, SPRY2, WNT10B, IFNA2, ABLIM3, ARRB1, DNMT3B, HNRNPK, LEF1, IRF5, RETSAT, SMO, SCARB1, CD36, IL27RA, PKD1, MYD88, NUPR1, RAC1, TBK1, MFN2, F2, RTN3, ITGB5, PRDM1, GMNN, TICAM2, ARID4A, CXCL12, PBX2, IL19, GATA3, PKNOX1, PLK4, NEDD9, ANXA2, AGER, NEUROG1, SKIL, TXN, IFNW1, ICMT, SNRPD1, PTGES3, HOXA7, GSAP, SRRM4, MPZ, ARTN, SPRY4, BRIP1, SHC3, FSCN1, APBB1, NFKB1, AATF, HMGCS2, PRR7, EHF, PAWR, RXRG, ADORA2A, IFNL1, WNT3A, DMTN, CDH2, RAC2, NAB2, CSF1R, APOC3, PIM2, IGF1R, NRP2, DCN, SPIB, ITGA3, ITPRID2, NQO1, EIF4G1, LGALS1, OBP2B, LGR4, PECAM1, CETP, RELN, SEMA3F, MTA1, ALKBH5, EPAS1, MMP12, CASP8, ATN1, SUMO2, NHLH2, FAS, SELENOM, AKR1C3, RASGRF1, IL5, EDN1, RND2, ESX1, CD82, ID3, GNA12, NR1H3, PLCG2, BMP6, CD38, NKX2-1, CD40, FGF7, CTCF, PPP5C, ETS1, IL1R1, MMP3, HRG, IFNK, TTR, BACH2, TCF3, DPP4, COL4A3, BMI1, VEGFC, INHA, IL7, MEF2C, CNOT7, FOSB, CREBBP, BSG, USF1, IL24, LGALS12, S100B, IKBKG, KLF5, NDUFA13, CIDEB, DMD, HOOK3, ANTXR1, ENTPD5, MAT2B, LDLR, DUSP9, NR5A2, ITGB1, SOX17, MKKS, IRF9, IL1RN, RUNX3, PRKACA, TCF20, SCP2, METAP2, CXCR1, NT5E, TBX18, PLA2G5, AGT, RXFP1, ADTRP, ECE1, IDH1, CSF3, CXCR4, NFIL3, EGF, FADD, PTEN, ITGA9, IRS1, ALOX12, AIP, DCLK1, GNRH1, IL2, MSR1, ATF3, PROX1, MTTP, CD28, PRKCD, JDP2, FOXO4, TCF7L2, EN1, MYCN, LRP5, BCL2, ERBB4, EIF4B, ASGR1, SOX18, AGTR1, GPX1, KLF6, SNAI1, AGPAT2, STIM1, APOE

Column: pone.0131459.s005.xls-Sheet0-2000-2014_QIAGEN_All_rights_reserved
Caption: upstream regulators were predicted to include PPBP (TGB1), TNF, IRF6 (LPS), TP53 and dexamethasone (**S5 Table**)  Upstream regulators identified by Ingenuity Pathway Analysis for genes found to be differentially expressed between BVDV and controls.Activation status refers to the Control group.(XLS)  Click here for additional data file
Genes (1114): LEPR, FOXC2, RHOJ, NRG2, WWC1, HBEGF, NAB2, MEF2A, CREBBP, CHEK2, CCL5, PRKCA, FOXA1, IFNA6, SMURF2, TWIST1, WT1, TAL1, ACKR1, RXRA, PHB1, PLAU, ETV1, CDH13, ICMT, SYVN1, PDGFC, HOXC6, COL4A3, MLST8, EN2, SP1, THBS4, NRG1, ENG, TCF3, PROC, CCL3, RUNX1, SMAD5, SOX1, IL24, CSF3R, MPZ, RLIM, CRTC2, HINT1, NR1H2, NR2F2, GDF9, ADORA2A, CDKN1C, IL17A, RARG, HMGB1, MEOX2, BSG, SPHK1, PDGFRA, AQP1, TAT, NPC2, ATN1, TNFSF10, APOC3, APOA1, CD3E, SMAD1, ADIPOQ, MAP3K7, MRTFA, RIGI, IGF1R, TRIM24, SOX11, MAPK9, OGT, CDC73, PAX3, ESR2, HSD17B4, FGF10, YBX1, SPRY4, SUMO1, DMP1, IKBKG, HOXD10, H2AZ1, ITGB3, IL2RB, CCNE1, GABPB1, GRB10, DPPA3, AKR1B1, NDUFA13, IL13, LNPEP, STAT6, GUSB, MAX, NEUROG1, CD247, CFB, IRF8, NTRK1, PRKDC, IL19, MAPK8, TYROBP, MED1, CR1L, ALKBH5, PLAUR, KDR, CCR2, LMNB1, ELF3, MBD2, ZBTB7A, RAC1, ADAM10, IFNL1, ERBB2, PAK1, CFTR, IFNA14, BRCA1, ZEB2, AGT, LOXL2, NPC1, TFAP2B, LNX2, ITGB1, MXI1, NTN4, LAMA2, PAXIP1, PRKN, CSF3, TGM2, CDKN1A, ARHGDIA, HDAC9, CALR, DRD2, CDKN2A, SHC1, IFNA10, BCL6, CASP8, RBM5, FOXP3, LAMA1, MMP14, STAT3, KDM4C, ROR1, TGFBR2, PIK3R2, IFNA2, IL1RN, AGTR1, MED13, BMP2, MEF2C, LGALS2, HHEX, ZDHHC7, INS, HMOX1, ETV4, NFYB, EFNB1, HEPH, TNFSF9, GATA3, MMP3, CHUK, AR, IGFBP2, RPSA, PDPK1, RND3, KLF5, NOX4, LEP, SREBF1, NR4A1, PMP22, FBXO32, GRK2, GAB2, MXD1, EP400, SOX17, HOXA9, ATIC, PLK2, GPX1, MAPK1, S1PR2, NCOR1, PBRM1, TP53INP1, KMT2D, IKZF1, BID, BSCL2, CHD4, KDM5A, PAF1, CYP51A1, MYCN, LILRB1, CARM1, LRPAP1, KCNK9, MYOD1, PAX2, VHL, PBX2, ZFYVE9, NFIX, EHHADH, PRKCD, S100A9, EBF1, GH1, NOG, RNF40, UBE2V1, ADAMTS5, BAG1, MAP2K6, HNRNPAB, CNOT7, LRP1, GPBP1, BLVRA, STAT5B, NKX2-1, INSIG1, AKT2, MAVS, PIM1, PPARD, CHRM3, TFEB, PTH, CCND1, PARP1, ANXA7, RAC2, SOD2, SELENOS, CX3CL1, EFEMP2, IGF1, XBP1, ANGPT1, ZMPSTE24, C3, CCAR2, SOX4, LEF1, TIMP1, JAG1, IGF2, BCL2, CREB3L1, CYP2J2, AGER, VSNL1, SMAD4, BMP15, SPRY2, EIF2AK2, PTGS2, APBB1, KL, HEY1, MTTP, MAP2K3, PTK2B, SFTPA1, JUN, TGFBR3, NOS3, CGA, PIAS1, CDH3, IL10, PKD1, KNG1, SPP1, WNT3A, NANOG, NRP1, PTEN, SOCS1, CCDC80, GNB2, KRAS, NUPR1, MET, MAFB, IL18, NUCLEOLIN, SRF, CD4, PRNP, LCP2, GNAS, JAG2, FOXL1, A2M, PSEN1, MIF, HDAC4, BNIP3L, SNAI1, WNT1, CRP, SMOC2, NOTCH2, SAMSN1, SCAP, FRMD6, DCN, ETV5, CEBPB, PTGS1, IFNA4, FZD8, PDLIM2, PIK3CG, CCN1, SIX5, HLX, GJA1, MUC4, CYSLTR1, REL, RGS2, PTPRR, RIPK2, ACVRL1, FGR, MFN2, IRAK1, AKT1, E2F3, CAV1, AGTR2, MBD1, CIP2A, NREP, MEF2D, MDK, IPMK, CCR1, GCG, ITIH1, IL5, INHA, TIMP3, STK11, ETS1, TBX5, CACNA1C, RLN2, SPTLC2, TLR4, IDE, PTGER2, SPI1, PAX7, F10, ONECUT1, TGFB1, ESR1, S100B, HTT, FAM3B, TNFRSF10A, IFI16, KRT17, KITLG, OGA, HNRNPA2B1, HMGA1, POU2F1, CHRM1, MMP9, VANGL2, APLN, NCOA2, TLR9, PHB2, EIF4G1, RUNX2, IFNB1, XDH, TBX21, CDK9, CD28, TCOF1, BIRC5, PLCL1, LAMC2, F2R, TEX11, UCN2, RXRG, PTGES, PLG, TNFRSF8, IL1B, NFKBIB, NCOR2, HOXA10, ELF4, BCAN, ADAMTS12, FSHR, MYOC, ATF1, FGF4, ADRA1D, NGF, STAT4, IGFBP4, SRSF2, SENP1, SLC29A1, EIF2AK3, KEAP1, CEBPD, LGR4, MSX2, SLC27A4, LGALS1, PPP1CA, CALCA, FOXA2, FOXF1, CSF1, PML, ID3, ARNT2, ECE1, CDH2, ICOS, LIMS2, SEMA7A, GNAQ, EGR3, NPPC, NCOA3, TRAF2, PPIF, SPARC, HMGN1, ADAMTS1, SF1, SLC13A1, CXCR1, IL23A, LDLR, ABCB4, F2RL1, POU5F1, TGFA, ZBTB17, ITGA1, FADD, GDF2, ARID4A, NRIP1, PPARG, CCR5, ITGB6, BMPR2, PRKD1, DNAH8, CRH, IL36R, TRIM28, FGF2, ACTN4, E2F6, KLF2, ZC3H14, TSC1, BMP1, DPY30, ADRA1A, TLR3, VPS26A, FBXW7, BRMS1, HSF1, HEYL, COL18A1, ATF3, BMP7, SMURF1, POMC, FOXO1, C5, TMPRSS4, NR1I3, TP63, EPHB4, TSG101, MAP3K8, HNF4A, TP53, TNFSF12, RCAN1, PPBP, CDH11, ABL2, NPPB, IFNE, CRYAB, CD24, TBX2, CXCL12, CLOCK, TAB2, NFATC1, PHF8, SOX3, CDK4, IL7, GH2, IRF6, VTN, TXNDC5, SMARCE1, MMP2, JUP, PPP1R14B, HEY2, GNA15, KDM2B, TP73, PKNOX1, ITGAV, RUNX3, ADAM17, MTM1, TNC, RCE1, RELA, ATF4, TFEC, SUMO3, WAC, TFAP2A, SERPINC1, GNRH1, NLRP3, FGF1, ACVR1, TNFRSF1B, DMD, FOXM1, RARB, PPARA, IDH2, BMP4, IKBKB, SAT1, ILK, SMARCD3, SERPINA12, NFE2L2, IRF1, SIM1, MAPK11, ESRRA, EGF, MKNK2, MSLN, CLEC11A, RBL2, DNMT3B, PSMD4, YY1, F3, RAF1, EPO, PPARGC1A, ANXA2, RACK1, CDK6, PROCR, PTHLH, GATA1, NFATC2, IRF5, ATP2B2, IGF2R, S100A4, MEDAG, FAS, SCARB1, BMPER, NPS, CTSS, ZDHHC2, IL1A, ITGA5, IFNW1, HOXC8, NR5A1, STAT2, MB, DNASE2, LPXN, TIAM1, GPER1, HRG, VCAN, EHF, NR4A2, HDAC6, PSEN2, IRF7, SH2B3, PTK2, INHBA, IRS1, ADCYAP1, RETN, FSHB, LAMB2, PROX1, CD44, RGS10, MAP2K7, E2F5, TNFSF11, ETS2, PPP1R1B, ACSL5, MAPK8IP1, KIT, CTBP1, TH, PIK3R1, IRAK4, E2F2, EIF4E, RPA1, DYSF, ARG2, ALB, RALA, CCN2, TOB1, PCDH9, MEIS1, LIPE, IL12RB1, RAP1B, FCGR1A, PGR, ARID4B, HES1, IL32, LEFTY2, VEGFA, RARA, MITF, JUNB, COL9A1, CLDN7, ABHD5, MYB, ALOX12, SIN3A, THY1, APBA1, BDKRB1, ATF2, EPAS1, ELK4, ACOX1, VIM, ANGPT2, PIN1, CSF1R, NR3C1, E2F4, BRD2, TBP, ITGA6, NQO2, TNFAIP6, SHH, PIK3CA, AMOT, E2F1, FGFR2, SQSTM1, EGR2, WNT5A, CSF2RB, EP300, FOSL1, THOC5, FN1, SDC2, EZR, MDM2, MST1, MBD4, RBX1, LAMC1, EFNB2, NPHS2, IGFBP3, MAP2K5, FOS, NPR1, POR, NR1I2, ROR2, AGPAT2, TRA, CDK2, YWHAZ, S100A6, IHH, PRKAG3, ID4, AATF, CD40, BTNL2, DEF6, ERBB3, ANXA1, CTNNB1, UCN, DUSP1, CEBPE, MAPK7, GATA6, IL21, CTNNAL1, TRIB3, VDR, IFNA7, IL17RA, DDR1, HIF1A, GSK3B, TFDP1, SPDEF, FOSL2, DNMT1, IL11, PTX3, FASLG, KCNK2, CBL, EIF4G2, ACTB, BARX2, CTSB, UXT, EPHB6, DGCR8, NKX3-1, HAS2, REN, PRDM1, FLT1, HOXC9, SPINT1, NMB, CYP2E1, TAS1R3, IL27, C1QL4, SOX9, NFYC, IFNA17, MAP4K4, PPP3CA, CDH1, LCN2, GLIS2, CCL2, IFNA5, HOXB5, NOTCH1, KDM5B, ZNF148, NFKBIA, PGF, CDK5R1, IFNA8, RUNX1T1, NKX2-3, ARHGAP21, NLRP12, FOLR1, CREB1, SATB1, TWIST2, MKNK1, RGCC, MYOCD, TGFBR1, STAT1, SERPINF1, APOE, ERBB4, CAMP, HLA-B, RHOA, POU4F2, ATP7B, CXCL8, PLAT, FGF3, SMAD7, AMER1, AHR, EGR1, CSNK2A1, DLL4, MIA, IL1R1, RETNLB, JUND, ALOX5, IL22, BACH1, ERN1, H2AX, NR3C2, FANCC, NOS2, IFNK, TNFAIP2, ATXN3, HDAC1, TLR2, BAX, THRB, SMPD3, MSTN, FES, TERT, TRAF3, CHI3L1, CSF2, TAF4B, KRIT1, PDGFB, MECP2, HNF1A, MAPK3, CXCR4, RET, LMNA, IL2, APC, IRF3, ATF6, TFDP2, ZNF326, DSP, ELANE, THPO, SPTAN1, ATP7A, NFKB2, SOX2, SFRP1, PTPRJ, IL12A, PLK1, HOXB1, LPL, PFN1, PLPP3, NFKB1, LGALS3, AEBP1, NOTCH3, VGLL3, IFNA21, ELK1, MTOR, PRKCE, TCF4, GNA13, TGFB3, TNF, HGF, RHO, NUP107, SCUBE3, CANX, TNFRSF1A, E2F7, ACKR2, ZNF217, LTBR, F2, OLR1, TNFAIP3, FOXO3, HSD11B1, FBN1, BCL6B, PLAG1, PLIN3, CLCA2, TMBIM6, CYP1A1, EZH2, NPFF, HPSE, TAF4, SMAD2, ALDH1A2, IDH1, SMARCA4, ATP8A2, VEGFC, ADM, EN1, TNFRSF11B, IFNAR1, HOXD3, CBFB, CCN5, MECOM, PGK1, SPRY1, BDKRB2, SIRT1, SERPINB2, GFI1, BGN, CHRM4, LIF, NOTCH4, NRAS, CLEC7A, PRKG1, HDAC3, MAPK14, ITGA2, STING1, NFYA, IL6, PON1, PRL, DPP4, CTCF, IRF4, INHBB, ACKR3, PDGFRB, MAP2K1, CEBPA, TSLP, GHRL, IL15, IL3, TREM1, LOX, MYC, TET2, AP3B1, FOSB, TFCP2, BMP6, PRRX1, CD40LG, IL6R, H1-6, SMARCC1, COL1A1, LPIN1, TGFB2, ARID5B, PLK4, SRC, IFNG, PAX8, MRTFB, SASH1, GMNN, CDK5, NOX1, EGFR, HSPA5, STIM1, SREBF2, ITGA4, RB1, IL17F, FOXC1, POU2AF1, OSM, CDKN1B, NAP1L1, IGFBP5, E2F8, DOCK8, MTPN, FOXO4, ETV6, PTPN11, KDM1A, STAT5A, BACH2, NTRK2, PTGES3, ZBTB16, ZAP70, EPHA2, HRAS, IGF2BP1, TAC1, KLF4, SOD1, ITGA9, PAWR, IL4, CCKBR, SYK, IFNA16, PLCG1, CAT, ID1, CD38, USP18, SCX, SELPLG, FUT4, GABPA, AKAP13, CNR1, GATA2, AVP, IFNLR1, EDN1, MED28, MTA1, GLI1, SMARCB1, BDNF, GNA12, TCF12, MAP3K1, EDNRA, ADA, SMO, PRKCZ, RBL1, ALOX15, HIC1, MAP2K4, RBPJ, CDCA7L, TMBIM1, INSR, GNB1, ITGB5, IRF9, HDAC2, TBXT, TP53BP2, SP3, ARHGDIG, SOX18, MYD88, SMAD3, BRD4, STUB1, SNAI2, APP, MTHFR, PDX1, NFATC3, MAP3K3, YAP1, NQO1, NSD2, GIP, MAPKAPK2, NEDD9, ITK, DICER1, HOXA7, IRF2, RASGRF1, EFNA1, PARP9, ZIC3, ERG

Column: pone.0131459.s003.xls-Sheet0-2000-2014_QIAGEN_All_rights_reserved
Caption: of the direction of gene expression changes within the pathways enriched for DE genes (**S3 Table**)  Upstream regulators identified by Ingenuity Pathway Analysis for genes found to be differentially expressed between BRSV and controls.Activation status refers to the Control group.(XLS)  Click here for additional data file
Genes (1161): KDM4D, JAK3, ADCYAP1, PLA2G5, MST1, PIK3CA, SNAI2, TLR10, MAP2K1, CDKN1B, NTRK2, TLR7, CCND1, IFNA6, MYOD1, PRKCZ, CGGBP1, PRKCD, ERC1, ISG15, LTB, ATP2B2, MRTFA, SIGIRR, PRDM1, ACKR1, SFTPA1, STAT1, SKP2, SREBF1, ADAM10, FAM3B, NPY5R, SPINT1, YWHAG, LBP, IFNA14, RALBP1, APOE, VRK2, LPXN, IL17RB, ARRB1, PURA, ANXA1, TET2, SELENOS, F2R, SERPINF1, PTGER4, CD200, SCD, NR4A2, PSEN1, NCOR1, PIM1, AP2B1, EPHX2, ADAMTS9, CRH, SMAD1, ABCA1, PNPT1, CDKN2A, ATIC, SMAD4, DST, MTPN, SBDS, CD47, MXD1, COL2A1, NOS3, TPSD1, TCF3, SLC16A2, CXCL6, FOXA1, IFNK, ITGAV, TAF4, HSPD1, GNRH1, DGCR8, PHF8, HERC5, PLN, IL17C, TRG, PRKACA, WNT1, CTSB, MAFF, PGR, PPARGC1A, LGALS9, EPHB4, EREG, CUL4B, PFN1, LSS, HSPG2, ZNF300, SLC29A1, ADRA1D, MYOC, F3, FH, TXNDC5, CREM, ACKR2, RICTOR, IL21, CD82, UCN2, RARA, IL9R, SMARCC1, ERBB4, ITGB5, HSF1, KDM5B, MAP2K3, FGFR1, GHRHR, ABCB4, IL36B, TLR1, AIFM1, RET, KEAP1, PAXIP1, MEP1A, SPIB, HJV, TLR9, HOXA10, BDKRB2, PAX3, IRF8, HRAS, S100A4, IRF4, MAP3K8, SPRY4, ADAMTS5, RPS6KA5, PKD1, NOD1, RFX2, GSK3B, ERG, PLIN3, COL6A1, HFE, TF, ZAP70, MEFV, DKK1, MMS19, CRP, PCDH9, NFATC1, EGFR, MAP2K6, IGF2, TFDP2, BAK1, TNF, XIAP, BCL6, BRCA1, LPAR3, VGLL3, B3GNT2, MSLN, NAMPT, CNTFR, G6PC3, NRF1, SMPD1, COL17A1, SUPT16H, IKBKE, SLC13A1, LMNB1, MET, ERVW-1, PPM1B, E2F1, RAD9A, BMP6, POMC, TXNIP, BMP7, IL17F, CXCL1, MAP2K2, KDM2B, SMARCA4, TGFBR1, IL22, PYCARD, ATF3, IRF9, RBL2, PRL, UIMC1, CORT, NFIL3, ACVR1C, CSF1, MYC, TP53INP1, CXCR2, CD14, TAB1, PLK2, SOCS1, VEGFC, GNLY, DDR1, WTAP, BCL2L1, EGLN1, BRAF, PPP2CA, PLAUR, FES, IFNAR1, GIMAP1-GIMAP5, MLST8, APBB1, C5AR1, STAT6, STAR, IKBKB, MNT, RPS6KA4, S100A9, KLF2, SOX18, HRG, HIF1A, S100A8, AP2A2, PPARG, GNA12, HBEGF, GH2, HOXB4, MAVS, RUNX2, CTH, GPS2, PRMT1, IL11, RPSA, BARX2, EPHB1, IRS1, PRKAA2, CLEC7A, CEBPA, PPRC1, HDAC3, NOD2, HMOX1, AMER1, TRAF3, TIRAP, BTK, USF1, SELP, PTGES, NOTCH1, NRAS, HMGB1, ID1, SIRT1, SDC2, PSMB1, WNT5A, NFE2L2, CREBBP, CNOT7, KLF7, SELPLG, SYK, GPX1, CLDN6, MMP8, DNMT1, ADORA2A, LIPG, LAMC1, P2RY2, APC, NFYA, CCND2, SNCA, HSP90B1, IGF2BP1, NT5E, SRC, PARP1, FASLG, FGF2, ICAM1, SRF, MGAT5, CNR2, PRKAG3, AFAP1L2, TGM2, STK40, MDK, PSEN2, PLA2G10, UBA7, IL37, PROC, IRF7, IL36G, VANGL2, CAT, TMEM9B, NPBWR1, RETNLB, YBX1, SNAI1, IL36RN, HTT, SGPL1, NFYC, GFRA2, FKBP1A, ADRA1A, PGF, ALKBH5, SPTLC2, IRAK4, MAP3K3, RUNX1, DROSHA, PLAGL1, ABCB1, IL4, COL18A1, ERBB2, DTX1, RASSF5, CCL2, PLG, BMP4, AKT1, DEPTOR, IRF3, KLF3, VAV3, AGTR2, APOA1, FOXO3, MED1, SF1, TFAP2A, SIM1, CNTF, ATP2A1, PDLIM2, SOCS3, PECAM1, ZFP91, LCN2, GPNMB, EN2, S100A6, CD247, ING4, PSMD4, ZNF346, CCN5, LGALS2, CACNA1A, TOLLIP, FOSL2, DMP1, TLN1, RND3, PIAS4, RCE1, ID3, F2, BIRC2, ALOX15, GJA1, IFNA21, PML, RNF144B, JAG2, IFNA4, CACNA1C, ST8SIA4, BDKRB1, MYB, ACOX1, AGT, IL15RA, MMP14, CD28, RNASE1, HDAC1, THBS4, OLR1, CDH13, ATP8A2, COMMD1, IRAK3, SAMSN1, HOXA11, IFNA5, TLR6, INHBA, ARID5B, BGN, IRAK2, TXN, TGFA, PRTN3, CD40LG, BAX, LGR4, MAPKAPK2, TREM1, SATB1, FHL2, AVP, HCAR2, SCARB1, MAPK8, CLDN7, FOXL2, S1PR2, MAPK3, BRD2, NOG, FGF7, PDPK1, FOS, RSPO3, HPSE, PF4, RBM5, CARM1, PNN, ELANE, TNIP3, NCOA1, PPP3CA, MITF, TRIM21, MAPK11, ANGPT2, SST, ITGB8, LOX, TWIST1, NDUFA13, LRP1, AOC3, TRPV4, EIF4G1, PIK3R2, ARNT2, ALOX12, MECOM, IGFBP7, MECP2, ONECUT1, SPRY2, ITGB3, CXCL5, IL12A, SP1, CEBPB, POU2AF1, NFATC3, TNFRSF11B, AFP, MAFB, CYLD, IL1B, CXCL8, SMARCD3, HNF1A, KDR, ESRRG, TNFSF9, PRNP, NR1H3, RRM2B, PDGFB, BSCL2, ZNF202, KCNA3, NKX2-3, SERPINA1, BRD4, FOXO1, HSPB3, NRTN, LTA, GAST, FGF1, EGR4, NFKBIB, RELB, SEL1L, PARG, AEBP1, CCR2, LTF, PLP1, RC3H1, ILK, F2RL1, PTPA, FADD, TSC22D3, CNR1, IL1A, TBK1, ALDH1A2, KRT5, CDKN1A, RB1, RASSF3, SPP1, RPS6KB2, ANG, MARK3, WT1, IL6, SIRPA, ASH1L, ICMT, HNRNPAB, NRG1, NELFB, JAK2, OSMR, KRT17, EZH2, FGA, TSC1, EIF2AK2, RHOC, MMP12, ABCG1, PRKCE, FANCC, PDE5A, IL26, GATA1, BDNF, EBI3, MMP9, ATN1, DNAJB6, CTBP1, RORC, EPO, ST8SIA1, IRF1, ADAM15, ARF6, NCOA2, CD38, IL9, OSCAR, TNFAIP3, LECT2, XBP1, PTAFR, CCR5, STUB1, CMKLR1, NLRP12, USP22, SIN3A, SIN3B, BOK, EPAS1, PROK1, CLCN5, TNFRSF12A, STK11, PTGS2, FCGR1A, LAMA2, CSF2, ELK4, SKIL, NR4A3, OSM, CDK6, SMAD3, MAX, SHC1, PTH, PTGER1, NKX3-1, HPRT1, KLF10, CXCL2, NOTCH2, EGR1, HNRNPK, SP2, RGS10, LTBR, NGF, CIAO1, CLU, BIRC3, IL24, IDH1, TEK, IFRD1, RAF1, ATM, PAF1, P2RY6, NFKBIZ, IFNA10, USE1, NFKB2, BIRC6, TGIF1, STING1, TOP2A, IL2, CHUK, ELAVL1, RETN, TGFB2, HSPB2, IL17B, RPS6KB1, NR3C2, RIGI, MAPK14, TFAP2C, COL7A1, PROS1, NQO2, N4BP2L2, DCN, TLR2, CEBPG, IL15, ACVR1, MYBL2, PSMD10, FGF10, ARHGAP21, PSMB5, PRDX1, RNASE2, ACVR1B, P2RX7, DGKH, IL33, MXI1, PRDX2, CREB1, CR1L, NFATC2, VWF, IL17RA, KNG1, IFNA8, MOG, TSC2, CDK4, ALPL, PTEN, GFI1, ETS1, KCNK9, MAP2K7, TSLP, LPA, CFB, ADA, MEOX2, ZBTB17, CRTC2, FGF13, PLA2G4A, CSF3, CYP2E1, NRG2, IFNA7, CSF2RB, GNB2, DDIT3, LY96, ESRRA, IL13, SPDEF, NODAL, LIF, DDX3X, MAPK13, IL27, POLDIP3, MB, BCL2, EPHA2, MICU1, IL23A, INHBB, LILRB1, IL17A, CD44, LMNA, CEBPE, DUSP1, DOCK8, ENG, MTG1, IFI16, CAMK4, HOXD10, TICAM1, PDX1, SMARCB1, SPRY1, BAG4, BECN1, CDK2, FOXP3, ALDH2, RARG, NRIP1, TFEB, PLK1, WWOX, CREB3L1, PPP2R2A, CAMK2N2, TNK1, CXCL12, TBC1D4, MED6, INS, COMMD3-BMI1, ATF6B, NTRK1, SMAD7, RHOA, NME1, CD300LF, HLA-B, NR1H2, TFEC, CRY1, IFNAR2, DNASE2, JAK1, MED13, LEPR, SASH1, CCN2, TNFRSF8, TNFAIP2, KLK5, DICER1, PIP5K1B, CTNNB1, TGFBR2, STAT2, ANXA2, JUNB, PTGS1, TFAP4, FGFR2, PPARA, RELA, CARD9, CCL5, TRA, RYR3, EDEM1, MAP2K4, F7, MPZ, TNFSF10, FZD9, GLIS2, HSPA5, NREP, IL36R, TNFSF13B, TRAF2, GHRL, IRF5, CCNL2, MKNK2, ARNT, HDAC2, TMBIM6, FOSL1, VIPAS39, CLEC6A, CLIC4, GNB1, IL6R, SPI1, IL3, LPAR1, TLR5, KRT19, KITLG, VEGFA, FPR2, IFNLR1, STAT5A, TCOF1, ELOA, FN1, COL1A1, PHB2, SPHK1, ADORA2B, IFIH1, SERPIND1, ADAM12, GNA15, APAF1, RNASEH2B, PIK3R1, USP18, AQP1, HSPB6, PDGFD, STAT5B, OGA, MRTFB, VIP, CCN6, RACK1, SND1, CTSD, GDF9, CCL11, HNRNPU, CANX, ACKR3, FBN1, SALL2, ATF6, EIF4G2, FABP5, SYVN1, NEUROG1, SOD1, ITGB1, BMP2, FANCD2, NCR2, SUMO1, ADAMTS12, NFKB1, FBXO32, IL10, CGA, NCF4, HAS2, STIM1, RXRB, SOX11, CAMP, PROK2, MAP3K7, AGER, IFNE, VTN, TYROBP, MTOR, TICAM2, GNA13, SHH, PTX3, NFKBIA, MUC2, IL7, DIABLO, APOC3, IFNA17, LGALS1, TTC5, ELN, PARP9, ABCB6, EIF2AK4, MYD88, NPPB, TNFSF11, DMD, DRD1, P4HB, IGF1, ANXA7, IL18, FOXL1, HGF, CCK, OPRM1, ZNF224, NUPR1, IL32, CKLF, PRKG1, MAPKAPK3, LIPE, YWHAZ, ATF2, NACA, ADRA1B, AIMP1, INHA, XDH, CIP2A, VCP, NEFH, PRKAA1, ANGPT1, LDLR, TGFB1, TP73, EIF2AK3, NAA10, MAT1A, CRY2, TP63, CSNK2A2, RARB, IGF1R, ID2, BIRC5, BTC, RARRES2, PLSCR1, PLK4, RFX1, MAPK1, CYB5R4, SERPING1, CXCR4, PRKCA, FLT3, SMO, MYCN, COL4A3, NOS2, TRAF6, DYSF, BTRC, IRF2, GLI2, SMAD2, EPHB6, A2M, CYSLTR2, ACVRL1, ATF4, FMR1, FCER1G, FOXO4, SLC9A1, EMD, ERN1, FGF4, TERT, CCN1, IFNG, TLR4, HDAC4, ETV4, PPP1R15A, LEF1, GADD45A, IL1R1, CDK9, NR3C1, E2F4, SAA1, IL1RN, IFNA16, FOXG1, SUMO3, PLAU, GRN, GNA14, EEF1A2, PTGDR2, CD40, NPC1, SMAD5, FASN, SOAT1, MAPK9, ITGB2, DSP, KRAS, CD3E, EIF4E, AR, CTF1, NQO1, HOXA9, STAT4, CXCR1, NCAM1, ELF4, WNT3A, COPS8, IRF6, CSF2RA, SUMO2, AHR, AREG, HNF4A, RUVBL1, INSIG1, PPARD, MED28, NPAS4, GLI1, EDN1, RSU1, PLA2G2D, TNC, ORMDL3, SSPN, NFKBIE, VHL, ADM, TSPO, CALCA, BMP15, GPBP1, CIITA, CCL3, C5, IFNB1, GAPDH, TAC1, GAB1, CHI3L1, TIPE2, HMGA1, REL, MAP4K4, MAPT, IL20RA, HAO1, ATP7A, FAS, DOHH, ATG7, SEMA7A, CD24, LGALS3, SP7, NRP1, YAP1, NEK6, HOXC6, IL12B, TRIM24, CYP1A1, JUP, PTGER2, F10, TBC1D10A, NPPA, CCR1, ELK1, TGFB3, LILRA2, HSF2, MSR1, JUN, DNAJA3, EGF, RAB1B, ESR1, MED30, INSR, CMA1, LCOR, SPARC, ERBB3, FKBP8, HSP90AA1, IFNL1, HSD11B1, RXRA, ITGA4, CLOCK, FCGR2A, TP53, CFTR, STAT3, C3, DHX9, MAPK10, LEP, GRP, TLR3, IRAK1, TNFSF12, MT3, GDF2, PTK2, IFNA2, CIDEB, SP3, HOXD3, ZBTB7B, ITGB4, LITAF, MFN2, ZNF335, UHRF2, HNRNPA2B1, BID, AXIN1, IL36A, IL5, APP, JUND, ESR2, SERPINB2, PDGFC, LAMA5, RASGRF1, NCOR2, ERN2, IKBKG, CYP27B1, TNFRSF10A, EDNRA, TBX2, MAP3K1, ALB, NEK7, IFIT2
